Paper: PMC9637613
Gene lists read by software from the paper's tables and supplementary files (Rummagene). Names were converted to human gene symbols, whatever the organism studied; row order is not kept.

Column: 401_2022_2505_MOESM1_ESM.xlsx-Table_1-Online_Resource_Table_1
Caption: Supplementary file1 (XLSX 134 KB)
Genes (5): AKT3, CTNNB1, TP53, AKT1, AKT2

Column: 401_2022_2505_MOESM1_ESM.xlsx-Table_2-Online_Resource_Table_2
Caption: Supplementary file1 (XLSX 134 KB)
Genes (45): BUB1, CDKN2B, AKT3, AXIN1, CHEK2, DIS3L2, CHEK1, CDKN1A, BARD1, CDKN2A, ENG, ACD, BRIP1, BAP1, ESR2, BABAM1, BUB3, BMPR1A, AIP, EXO1, DICER1, BUB1B, CYLD, CDKN1B, APC, ATM, BRCA1, ALK, EPCAM, CDKN1C, BRAF, ACVRL1, CEBPA, DDB2, EGFR, CTNNA1, AKT1, BRCA2, CDKN2C, BRCC3, BLM, CEP57, CDH1, AXIN2, CDK4

Column: 401_2022_2505_MOESM1_ESM.xlsx-Table_2-Unnamed_1
Caption: Supplementary file1 (XLSX 134 KB)
Genes (44): MITF, PRKN, POLD2, MSH6, GATA2, PALLD, FH, HOXB13, MTOR, MEN1, POLD4, NTHL1, PDGFRA, KIF1B, PALB2, POLD1, MUTYH, EXT1, MAX, NSD1, EXT2, NF1, KIT, PHOX2B, MET, MSH3, MSH2, MC1R, LZTR1, PMS1, NF2, POLD3, FBXW7, MLH3, FAN1, GREM1, GALNT12, MLH1, PMS2, HNF1B, HRAS, PIK3CA, KRAS, GPC3

Column: 401_2022_2505_MOESM1_ESM.xlsx-Table_2-Unnamed_2
Caption: Supplementary file1 (XLSX 134 KB)
Genes (44): RET, SDHB, TSHR, PTEN, SEC23B, RSPO1, TSC2, SDHD, POLE4, SMARCA4, SUFU, RNF43, RINT1, RB1, POT1, SMARCB1, SBDS, SEMA4A, SMARCE1, SDHC, RAD50, RAD51, VHL, RAD51D, PRSS1, TSC1, PTCH1, POLE, TERF2IP, RAD51C, RECQL4, RPS20, POLE3, WT1, RUNX1, PTPRJ, TERT, WRN, POLE2, PRKAR1A, RAD51B, TMEM127, TP53, SDHA

Column: 401_2022_2505_MOESM1_ESM.xlsx-Table_2-Unnamed_3
Caption: Supplementary file1 (XLSX 134 KB)
Genes (40): CSNK2B, GLI1, CHD7, CTNNB1, DYNC1H1, ARID1A, AKT1, KBTBD4, ACVR2A, GABRG1, BCOR, GFI1B, DROSHA, BRPF1, BRCA2, GSE1, EZH2, IDH1, GLI2, CTDNEP1, KDM3B, DICER1, CDH1, FBXW7, BRAF, DDX3X, GFI1, ARID1B, ARID2, AKT3, HDAC2, GPS2, GPR161, AKT2, KDM6B, CDK6, CREBBP, APC, KDM6A, DGCR8

Column: 401_2022_2505_MOESM1_ESM.xlsx-Table_2-Unnamed_4
Caption: Supplementary file1 (XLSX 134 KB)
Genes (44): PDE4A, PPM1D, TP53, PALB2, MED13, SMARCA4, PRKAR1A, XPO1, MYC, PIK3C2G, PIK3R2, MYCN, SMO, TBR1, LRP1B, RB1, NEB, SMARCC2, PIK3CA, MSH6, MLH1, PIK3R1, WNT6, WNT2, TCF7L2, PRKACA, PIK3CB, SUFU, NCOR2, SMARCD2, KMT2D, ZMYM3, SMARCB1, ZIC1, PMS2, KMT2C, TRRAP, LDB1, PTEN, PTCH1, TERT, WNT2B, SNCAIP, MSH2
